Paper: PMC12737235
Gene lists read by software from the paper's tables and supplementary files (Rummagene). Names were converted to human gene symbols, whatever the organism studied; row order is not kept.

Column: sensors-25-07657.nxml-Table_3-F
Genes (6): F10, F9, ATP5PF, F5, F8, F7

Column: sensors-25-07657.nxml-Table_7-F
Genes (8): F2, F3, ATP5PF, F7, F8, F5, F9, F10
